Source: Rummagene, which extracts columns of genes from supplementary tables. Genes are given as human symbols even where the study used another organism, and not in the table's order.

Genes (6): VEGFA, IL4, CCL2, IL18, IL17A, CCL5
Column: v1.xml-TABLE_2-Substance

Paper: PMC3655524
